Paper: PMC12442291
Source: Rummagene, which extracts columns of genes from supplementary tables. Genes are given as human symbols even where the study used another organism, and not in the table's order.

Column: 12896_2025_Article_1039.nxml-Table_5-Protein
Genes (7): C2, C3, C4A, C5, FGFR3, HRAS, TP53
